Paper: PMC7905915
Gene lists read by software from the paper's tables and supplementary files (Rummagene). Names were converted to human gene symbols, whatever the organism studied; row order is not kept.

Column: 12885_2021_Article_7896.nxml--Gene
Caption: the OR of the per-allele model, and the detailed results are shown in Table **4**  Univariate analysis and ORs associated with Per-allele modelPer-alleleCYP19A1CYP1A1CYP1B1HSD17B1COMTSULT1A1UGT2B7ZNF365FGFR2RAD51BTOX3MAP3K1HCN1
Genes (12): COMT CYP19A1 CYP1A1 CYP1B1 FGFR2 HCN1 HSD17B1 MAP3K1 RAD51B SULT1A1 UGT2B7 ZNF365

Column: 12885_2021_Article_7896.nxml--Gene_name
Genes (13): COMT CYP19A1 CYP1A1 CYP1B1 FGFR2 HCN1 HSD17B1 MAP3K1 RAD51B SULT1A1 TOX3 UGT2B7 ZNF365
